Paper: PMC9239034
Gene lists read by software from the paper's tables and supplementary files (Rummagene). Names were converted to human gene symbols, whatever the organism studied; row order is not kept.

Column: Table_2.xlsx-Trascriptional_factors-Partner_A
Caption: network components: input node, transmission node, an output node, and mode of interaction ( **Supplementary Table 2**)  Click here for additional data file
Genes (11): USP25 STAT5B STAT4 TRAF5 TRAF4 TRAF6 GSK3B TRAF3 JUN STAT5A STAT1

Column: fcimb-12-826523.nxml--Transcription_factor
Caption: IL-17 pathway and calculated the average of expression counts for each time-block evaluated ( **Table 2**)  Read count average for each transcription factor in IL-17 pathway for each time-block defined intervalSTAT126–5051–7576–100STAT4STAT5ASTAT5BTRAF4TRAF6NFKB1TRAF3TRAF5NFKBIZCEBPDCEBPBAP-1
Genes (12): TRAF5 CEBPB STAT5B STAT4 NFKB1 TRAF6 TRAF4 TRAF3 STAT1 NFKBIZ CEBPD STAT5A

Column: Table_1.xlsx-Cluster_1-Gene_ID
Caption: relevant pathways in Leishmania infection were evaluated, and the Th17 pathway was selected ( **Supplementary Table 1**)  Click here for additional data file
Genes (1125): PCED1A ISCU TMED8 BAG4 SH3BP5L TSEN54 HPF1 TOMM40L USP48 UFL1 TNRC18 KLHL36 ZSCAN30 HFE PRORP TAF1 CDK5RAP3 ATM WDR91 KBTBD6 DTWD2 RWDD2B FOXO4 PBX2 NUAK2 TK2 RIN1 MAZ THAP11 OXLD1 WDR81 ZNF554 RPRD2 TCAIM NRBP2 ALDH9A1 MBP BRI3BP SWAP70 COMMD3 SGSM3 ITFG2 MYCBP INTS6L USP21 SP3 DENND4B CENPC ZNF217 PDS5B LSM14B IKZF1 TEPSIN SUV39H2 TRAFD1 GOLPH3L NEK9 BROX SPOP PAFAH2 ARID4A CFL2 PLCL2 GOLGA8R NISCH FAAP20 SETD7 KLHL8 GIT2 ZNF75D ERI2 HERC3 GLI4 SPICE1 BTBD2 ATOSA HNRNPA1L2 ZNF619 TCEANC ZNF688 NIF3L1 MTMR4 SLC35C1 ZFYVE19 CHAF1A CDK5RAP1 AP3M2 PYGO2 IL16 ZNF627 CCDC77 RNASEH2A CASP10 PGPEP1 PSTPIP1 MBIP PPWD1 NSMF TRAPPC13 ARRB1 ISY1-RAB43 PEX11B SETDB2 ZKSCAN3 NME6 PCM1 LPCAT4 GTPBP3 GRK2 R3HDM2 FAM185A TPRG1L NLRX1 MS4A14 KIAA2013 FPGT ZNF816 PYGB ARMC10 SLC33A1 TLR1 KIF27 SCRN3 CHST12 MIDEAS MRM2 USP22 FLYWCH1 ATAD5 CDKN1B GIGYF1 C14orf93 NIT1 CTDSP1 UBAC1 VPS50 RNF135 RALBP1 SETX HIRIP3 ZER1 ANKRA2 ORAI3 PLXND1 NADK KLHDC3 TOP2B CDK10 AP4B1 TCFL5 ZMAT3 CDK19 CEP164 TMEM102 ZNF443 CLCN7 NAIF1 WAS COQ7 ZNF2 DOK3 TRUB1 C2CD5 HINT3 SLC35F6 MPST PRMT6 GEMIN2 TBC1D24 GSTP1 LRRC27 CCDC28A LIAS LRCH4 TST VSIR NCKIPSD CIAO3 SLC37A4 HEMK1 PEX12 SLC25A38 ZNF768 ZNF689 IRF2BPL RNPEPL1 COG4 PILRB POC1A HGSNAT GASK1B ZNF641 FAAP24 WBP1 TMEM9B FBXO36 POLR3GL DDX23 PHF21A PTTG1IP ERCC5 ORC5 PPCS GPATCH11 VPS9D1 ACVR2B EFHC1 PRUNE1 CRTC1 ASH2L ZNF83 KIZ SCRN2 SMAD1 IFNGR1 CCNG1 TRPS1 ARHGAP30 RHNO1 SLC39A3 APIP APAF1 ATMIN MYO1F ALMS1 NUDT17 ARHGAP11A ORC4 RSAD1 TRPM4 ZNF561 FAM217B ZNF512B SYK TADA3 ZNF589 BBS12 MTHFSD C2orf68 NUP133 NEU3 YIPF1 TBC1D14 BRICD5 GALK2 PAAF1 POLA2 KIF11 RELL1 RANBP10 B4GAT1 PTAFR WIPI2 SGO2 PCCA ABHD18 ZNF658 MYCBP2 DIS3L MIS18BP1 ATP10D EVI2B SAXO6 ZFTRAF1 SWSAP1 UBTF ANKRD42 HAUS5 L3MBTL3 TSNAX MBLAC2 LBHD1 ICE2 FOXRED1 GAS2L1 TCEANC2 ZFP3 C5orf34 EFCAB11 RGS12 CC2D1A STK36 ZNF106 WBP1L COPS7B ZNF775 CSK PDIK1L ZFP64 PARP16 MBD4 ZNF510 NOA1 SKP2 PARP4 ZFYVE26 PSKH1 SLC35E2B SLF1 IVD RAD9A SLC9A6 GLG1 KDM3A VPS26B ASB8 EVI5L TMEM129 GSTCD COG2 AP1G2 DHX29 ARRDC2 UMAD1 FUZ FAN1 ANKRD46 SMC6 ZNF76 ZRSR2 ZNF671 DHRS12 DENND4C TBL1XR1 ATPAF1 TMEM185A CARD6 ZFP14 GEMIN6 LDAH RNF20 ZBTB14 TCEA2 ZBTB47 KDM4A MSH3 EXD2 MEN1 CCDC14 WDR11 RAB9A PCNA TBC1D31 ERCC4 CNR2 RELL2 SMC2 ZNF362 SMARCA2 ATG9A MARS1 DHX58 ANKS1A SASS6 ETAA1 CBFA2T2 ZNF517 FBXO42 PTER SPTLC2 RNF113A LIN7B ELAC2 MANEA DCAF5 SMARCAL1 PPP1R3D PINK1 FRYL KIAA0513 NOTCH1 TIAL1 HERPUD1 ZNF518A CBY1 P2RY2 ZBTB3 MARCHF8 TMEM94 ZNF441 AGAP9 IRF3 CILK1 SAP30 NKTR MAN2A2 RANBP3 ADAT1 TMEM42 RASSF7 NSMCE3 MCM7 PCLAF IFFO1 IMPACT PELI3 ANKMY1 PLPP6 C2CD2L CNNM3 CASP8 ZFP41 NUDT18 ORMDL3 ANKFY1 LYPLA2 ACBD5 ZNF419 EXTL2 CIZ1 C14orf119 WRAP53 TRAPPC1 INPP4A NUDT6 PRC1 ALPK1 ATP5IF1 UFSP2 NDUFS2 DAPP1 HDAC5 TIMELESS SEC14L1 GSE1 MCM4 KDM3B SLC22A15 HACL1 CMTR2 CNOT6L HAUS4 SMIM20 PHF12 NAGS PDGFC GMCL1 UBR3 TTLL1 RGL2 PLD2 ZNF792 CDKAL1 RECQL5 APEH VPS39 CASP6 ZNF70 GOT1 METTL25B RAD50 HMGCL IFT70A MRTFB MEGF9 TMEM218 NSMCE4A SPSB3 PCMTD1 ACTMAP ZFP30 TTC7A ZNF740 ACAD8 LRRC37B COX15 ZNF524 AGL THAP8 TEC NELFB UACA PAGR1 ZNF280D PRMT2 METTL25 NBR1 DRC4 OSGEPL1 ARMC7 MINK1 FGD3 IFT172 HDAC10 RITA1 RFC3 RTL10 MCM5 PNPO PMS2 SLF2 EXOC3 RAB11FIP1 SMARCD2 CASP2 NCK1 LNPK POLD3 RNF170 PDCD6 ZNF514 CFAP184 ANGEL2 GTF2I AASDH XYLT2 NEDD1 ASB16 HENMT1 UVRAG PRMT7 NOL4L PACS2 GGA3 ZBTB18 MKS1 CUL4B NARS1 TSLIG3C PPP2R5D CYBC1 RNASEL SLC12A9 AKIP1 PXMP4 PARP1 CASTOR1 HMGB2 GDE1 TMEM231 RRM2B DOK1 NMRAL1 NUDCD3 MTM1 TLR8 ULK2 STAT5A METTL21A SPPL2B CROT ETFBKMT METTL23 DMAP1 DDX28 BRAT1 TTC31 METTL17 ZFPL1 SNX11 PHF3 MLLT10 USP19 PRIM1 RABGGTA KIF3B RANBP9 ZNF251 VIPAS39 CUL7 ZNF563 KIF20B PTPN18 TBC1D16 CDC40 ARHGAP35 CPT2 PTPRA RNF26 ENTR1 CEP192 ZNF18 PIP4K2B PREPL RERE FAM135A FAM8A1 BBS2 STK38 KATNB1 SLC49A4 JKAMP OGFOD2 CMTM4 ZNF568 DHRSX NAPRT WRAP73 CCDC183 PRKD2 CREBRF QSER1 ZNF32 ZNF133 MINDY2 FAM78A AKNA OSBPL11 NAPEPLD MSH6 RMND5B WDR27 FAM156A ZNF174 CREB3L4 CCDC159 TIA1 FOXJ2 ZNF799 OARD1 TAB1 DTWD1 RBL2 BORCS6 SLC35A1 MRFAP1L1 TMEM175 BACE1 ABCD3 AKAP11 PKN2 CEP44 ZMYM3 SAXO4 C8orf82 CEP57 PARP2 TYSND1 TMEM203 KLC4 GAB1 TASL SMIM29 ALG12 GMPS UNC119 SIRT3 AP4M1 ZBTB37 ATAD2 CNTRL ZNF747 ZNF248 NCOA2 TMEM184C ADCY7 USP40 ZBED1 NEK4 MBNL2 CEP78 RANBP6 HSD17B1 TRAF7 FOXN2 PPP2R5B NUTM2D CUTC BOLA1 ZBTB7B SMARCAD1 DNAJC16 TMEM80 DCAF12 INCENP KBTBD3 SAP130 MTSS2 NOD1 ZNF652 ATG16L2 EFNA4 TONSL IL10RA TIRAP PDHB NCKAP5L ZNF680 MAP3K2 ZYG11B RFX7 PELP1 C17orf75 CTDSP2 ANKZF1 THYN1 PARPBP SMCR8 CYP2R1 DNAJC19 PARG DHX57 TMEM250 TMEM106B ZNF616 THBS3 INPP5B BCS1L TRIM35 LRRC45 GIT1 TUBGCP3 FAT2 PIDD1 RAB42 ZNF766 NME3 MRPL16 PXK DNTTIP1 MIA2 CNOT8 ZGRF1 RAB24 ZNF785 MSRB1 DDX11 VPS33A IRF2 ERCC2 ISCA2 DYRK1B TAF1C SNX5 PIGQ MCCC1 GLT8D1 PARP3 ODF2L PIP4P2 WDR24 KRABD2 ASPHD2 ENGASE SORBS3 CFAP418 ASB13 NT5DC1 SLC24A1 TMEM41A TATDN3 FNDC10 SNX18 RBL1 MAPK14 MRPL55 NFATC3 SLC36A1 CCDC24 NLRC4 FAM53B PSTK KLHL22 JMJD7-PLA2G4B ZNF700 TP53INP1 SPAG16 CNPY3 KLHDC2 ZNF606 HECTD3 HDAC11 DYNC2LI1 PPM1F POLM ZDHHC12 CBX4 MRPS27 BORA IQCC NCAPD3 CNNM2 PTPRC ZBED8 IRF2BP1 DHRS7B DBT DUS2 SLC16A5 SIPA1 MKNK2 KCNE3 FBXO8 NR2C2 PARVG TMEM39B ZNF710 TRAPPC11 TRIM68 FAM219B SENP7 ZNF446 ZBTB4 MAP3K3 WDR44 LZIC TCEAL1 MGME1 RXRA USP20 NSL1 MAT2B FBXL4 ZNF609 ARL2 NCKAP1L NMNAT1 TTC8 RAP2B SIRT5 SEMA6C DOCK8 RETREG3 WDSUB1 CDC25B PCNT TRIQK RAB3D TTC5 SPIDR BMP2K PIGM NPRL2 MTIF3 STK11 JMY MRI1 RFXAP ZNF224 ZSCAN18 COG7 ANKRD13A YLPM1 ZNF396 FBXO10 FRAT2 IQSEC2 L3MBTL2 NUDT7 TBC1D2B NDOR1 IL17RC TCHP KCNK6 ARHGAP1 ZNF48 BBS4 CYB5D2 ZNF354C GPR162 PKN1 XPO1 TOR2A ZNF184 MEX3B MAP4K2 USP30 RPA1 DCK BLTP1 FBXW8 CPEB3 NAA40 CARD8 CETN3 CEPT1 TNRC6B NADK2 IFT122 THOC5 MBD6 PTPA AMACR FAM234A ATP6V0A1 CRKL DNAAF9 INIP MAN2B2 FAM193B POMGNT2 PRR12 GLE1 PRIMPOL CCSAP TAF6L EXD3 MR1 BRD3OS ARMC1 ARHGAP12 SGK3 ZNF93 GRK3 IGIP ZBTB44 USF1 ULK1 CDCA8 PPP1R9B DNAAF10 RHOT1 KMT5C WDR76 STAT2 SNAP47 SAP30L CCDC61 JAK2 SPOPL KIFC2 ZNF862 MIA3 DNAL4 RMI1 INTS8 PIAS3 MED25 PCMTD2 BRCC3 YPEL3 VSIG10 DCLRE1A TRIM65 HDAC3 FAM111A CEP120 FANCF ZFP69 CHTF8 RIC1 GLCE TRERF1 DAGLB ZNF639 ECT2 ACTR6 C16orf86 AGGF1 CFAP298 RBM43 ARHGEF40 ZNF500 SEC24D CCDC15 SNX30 BTK MIB2 CXorf38 ADCK5 COG8 RETREG2 NAGPA DOP1A CASTOR2 RCBTB1 HMG20A TFCP2 TNFRSF14 CCDC142 TARBP2 SCAMP2 PIGBOS1 APOBEC3C BAG5 POLI USP54 KIAA0930 NUP85 LRRCC1 IQCE CPSF1 BNIP2 RRAS TAF12 XPC SCYL3 RCOR3 TACC3 TMPO GALT RDH10 LIMD1 LIPT1 PTK2B PBLD GPAM TMEM101 SLC12A7 FBXO41 NUTM2A FTO PGP NCAPD2 TMEM87B ANP32A ATP5MF-PTCD1 TUBG2 CYB5R5 DUT ARPIN-AP3S2 INPPL1 ZSCAN2 ALKBH4 DOCK11 ARRDC1 CCDC6 CRBN ORC2 EIF4EBP2 PPOX TAF6 ENOX2 SSBP4 METTL13 SMAP2 HERC1 ZSCAN26 POLL ZDHHC7 TRIM8 ZNF232 TANGO2 AZI2 ARID1A LDB1 XPO7 COQ8A SLC25A40 PPP1CC RUBCN LRRC3 AURKA KIF24 RBCK1 KANSL1 DNAJC28 STK32C PHKG2 FOXK1 MSH2 LRRC57 BAD ACAP2 SUGP1 AP5S1 PICK1 SLC68A1 SLC25A20 RPUSD2 UBE4B DENND1C TLR6 RASSF3 ZNF77 ARHGAP19 PEX6 SPHK2 LIX1L SNX27 CD27 TTC9C TARS2 TMEM79 SRBD1 RMND1 MBTD1 ZFP36L2 TBC1D9B PARD6A RNF44 AKAP10 PAQR4 PROCA1 SUOX PATZ1 CCP110 NUP214 NUP37 EIF2B1 MON1A TMEM117 ZNF74 VPS45 CRAT TCAF1 ZFP90 NMRK1 BRD3 ANKRD13D ATG7 IER5L AAAS SMYD4 FCSK CDPF1 WDR77 GSDMD GPN3 IFT38 ZKSCAN4 LANCL1 IFT74 XKR8 DCLRE1C DSTYK DVL2 ABL1 CHAD RFPL1 UBA7 DCBLD1 LYL1 AGO1 XPOT PDCD4 CLEC2D CASD1 EAPP HTT ZNF337 PEX1 CCM2 SSH3 TBCC

Column: Table_1.xlsx-Cluster_02-Gene_ID
Caption: relevant pathways in Leishmania infection were evaluated, and the Th17 pathway was selected ( **Supplementary Table 1**)  Click here for additional data file
Genes (392): DGLUCY FLI1 VANGL1 TNFSF10 RPP25 MAP3K1 PRR5L DGCR6 ZCCHC24 ING4 SLC2A9 IRAG2 GALC SCAMP5 NT5C3B SIGIRR ZNF496 C20orf96 MYCL JAG2 MAP4K1 DNAH1 PIK3CD SNTA1 MS4A4A LRP11 ARPIN ZNF358 IQGAP2 C12orf76 LOXL3 MICAL1 ARRB2 GTF2IRD2 FBLIM1 ALDH6A1 TCEAL8 TNFAIP2 NUDT14 NBPF1 MXI1 SLFN11 YPEL2 CYP2U1 CCNG2 ADD3 DYRK1B MAF MS4A6A SH3PXD2A KLRK1 MEGF6 SLC45A4 CAMK2G CEBPE CCDC152 MIF4GD DOCK2 TMC8 PDK2 B3GALNT1 HPS4 CERS4 RPS6KA5 CNRIP1 ZNF552 RNF224 CALML4 CBX1 TLR5 PIK3IP1 ACSF2 CYBRD1 TGFBR2 PEAK3 TLR7 ASGR1 SRPX NREP SIDT2 NINJ2 HPSE DRAM2 SYNE1 GAB3 RGS18 RAB37 ZMAT1 SLC37A4 TNK2 OPRL1 SPEF2 TMEM9 SLC2A5 NAIP TXNDC16 PBXIP1 RBP1 SLC67A1 TSHZ1 NTAN1 DRC9 PHYHD1 SIRPB2 SH2D3C PDE6B WNT2B ABCA7 JUP CTNNBIP1 TUBA1A COBLL1 BLNK NR3C2 SLC46A3 TMEM268 MGAT4A CRYZ TMEM86A CHST14 NHSL2 BACE2 ITM2B RNF125 PER3 GPRC5B SOX12 HACD4 SLC35B2 TENT5A ZNF467 MAPK3 IQCK RBP7 GIMAP2 CCDC9B MSRB2 SRGAP2B CAPN5 ACSS1 MEFV CCDC180 LRRC25 RENBP GRAMD4 PAK1 RAD51AP1 PRAM1 NHS ITPRIPL1 HSF4 SNRPN PYGL P2RY11 SLC40A1 FAHD2B GTF2IRD2B FCHO2 SIDT1 ZNF449 CDKN2C ALAD MFNG YPEL1 HEXIM2 FAAH RASGRP4 FRAT1 MBOAT1 HVCN1 LRRK2 FYB1 ASRGL1 LGI4 GPR155 STX10 PAQR8 MYLK4 ARHGAP25 CIROZ HLA-DMB PDZD7 APPL2 SELPLG CD37 MBOAT2 TRIM32 NAAA CAMK1D TMEM131L HHEX DPEP2 CKAP2 LPAR6 DENND11 OTOA KCNJ5 WWP1 GRN PTK6 SMARCD3 SLC2A8 EVA1C SGSH LINGO3 SCARB1 NHERF1 M1AP SLC47A1 HSD17B14 OCEL1 BTN2A2 CDR2L LRP1 PPP1R21 CBX7 CCDC88C APBA1 PCYOX1 GRIN3A FOXRED2 HGF IFI30 ALK STMN1 ADISSP NPL ZNF480 SLC2A4RG QPRT BTN3A3 UVSSA GNG2 SEC31B STARD13 MFSD1 SLFN13 USP51 ATG4C CIDEB CYSLTR1 SPINT2 AP2A2 PEX11G CIITA PGGHG COL23A1 IDH2 RNASE6 P2RY8 DNM1 NCF4 C17orf113 DBNDD2 GSTM2 CMTM7 TMEM50B OSBPL1A DISC1 BST1 CNPY4 SPARC PLEKHH3 ALDH2 ACCS NOXA1 LTB4R SNX21 FN3K TRAPPC6A RASGRP2 IL11RA TMEM107 MPPE1 KRABD3 SELENOM ERG28 CACNB1 GLCCI1 LRTOMT FES FAM161B AAMDC PFKFB2 DGCR6L CTSF FBF1 NUCB2 GIMAP7 EVI2A SIN3B TRIM34 PDK3 PLXNC1 CRTAP PTGFRN SPATA12 PNPLA7 HS3ST2 FAM117B TAGLN EPDR1 SESN3 KLRC4-KLRK1 ABCC5 GAA CES3 PSIP1 MYO15B HEXD TMEM170B ACACB CCDC149 FZD2 BTN3A1 PAQR7 PPP1R3E TCN2 SARM1 BMP8B ASCL2 JAZF1 UTRN REPS2 RTP4 NFIA GHDC ELL3 PLCB2 MXD4 CCDC191 NUDT1 HOMER3 TMT1A SEC16B MYO1A PLS1 SLFN12 EPOR CD302 ADHFE1 DYRK4 LZTFL1 SLC18B1 IGSF22 WDFY2 JAML AMDHD2 HS2ST1 PGBD1 SLC46A1 IFT88 CDA KLHL13 TNFRSF8 SPACA9 TRIM73 RGS14 ARHGAP9 KBTBD7 TDRKH FLOT2 KCNIP2 HADH MAEA ARHGEF6 SLC25A10 DNASE2 SLC12A7 NFAM1 DEPTOR FGD2 DENND3 FAM50B SLC37A2 SOWAHD INPP5D UBXN11 RNF166 ZNF821 JADE2 OTULINL PNMA6A NAPRT CAPN3 SASH3 CCDC106 KNOP1 REEP4 NHLRC4 ECHDC2 ACBD4

Column: Table_1.xlsx-Cluster_04-Gene_ID
Caption: relevant pathways in Leishmania infection were evaluated, and the Th17 pathway was selected ( **Supplementary Table 1**)  Click here for additional data file
Genes (122): NR4A3 MAP2K3 GPRC5A RRAD PNP SPSB1 ICAM1 NEU4 CCR5 ZC3H12A PDCD1 DUSP6 BCAR3 ACSL3 ETS2 TMEM88 SERPINB2 PBX4 RIPOR3 SLC7A5 CXCL1 CHSY1 TMEM52B DUSP1 DOT1L NFKBID PTPN1 HBEGF ETS1 STARD8 LCP2 PLEK PIM3 F3 DUSP4 SERTAD2 RNF19A THAP2 REM1 PHLDA1 AREG SPRY2 PDE4B MYC TREM1 PPP2R5A MAMLD1 TNFSF18 MMP19 LRRC32 TNF FOSL1 TNFAIP8 GADD45G TRAF1 DUSP5 EGR3 DNAJB5 CSRNP1 CBARP JAG1 BTG1 PPIF TRIB1 HIVEP3 EREG GPR132 RGCC CCL4 ITPRIP RYBP DUSP2 NR4A1 STON2 EMP1 KLF10 FOSL2 CXCL2 C17orf107 GBP2 CXCL3 CSPG4 B4GALT5 JARID2 SMOX WTAP PHLDB1 TSC22D1 PLAUR FGFR1 ESPL1 AGO2 RGS1 JUNB ETV3 MFSD2A HLX ATP2B1 STX1A SPAG5 MIDN ADORA2A ID2 SGPP2 NFKBIA BMP2 HMGA1 EIF4E FAM107B SYNJ2 OLR1 EHD1 NFKB1 CLCF1 IRF4 EDN1 EIF5AL1 HEY1 PLK3 SMAD7 KDM6B DCHS1

Column: Table_1.xlsx-Cluster_5-Gene_ID
Caption: relevant pathways in Leishmania infection were evaluated, and the Th17 pathway was selected ( **Supplementary Table 1**)  Click here for additional data file
Genes (106): STX11 AHR TTC4 ZNFX1 PFKP PPP1R15B KBTBD8 EIF1 ATXN1 STK17A ZC3H12C UAP1 CD83 TNFAIP3 KMO TM4SF19 CCL3 JUN DNTTIP2 USP12 TNIP2 DNAAF1 PTGS2 CD55 SLC25A25 ARID5B TXNRD1 CSF2 NFKB2 RIPK2 IRF1 TRIP10 TP53INP2 MED13 NAA50 ARL5B RABGEF1 FNDC3B UBAP1 BZW1 UBE2H NIP7 PALM2AKAP2 SACK1G TAF9 DNAJC6 NEDD4L RPS6KA3 CBLB NRIP3 IL4R NOCT HIVEP2 SPAG9 PRKAG2 SLC16A10 OXSR1 KIF21A ANXA1 INO80C NFAT5 ARRDC4 B3GNT5 NDEL1 NEBL LONRF3 PSMD11 SLC7A1 CCRL2 RYBP IL6R CFLAR TJP2 BAZ1A GNAI1 ZNF697 ZCCHC2 GCLM ABL2 ZBTB43 FEM1B TRAF1 LRRFIP2 IRAK2 FNIP2 CHML DUSP8 MRAS ARFGAP3 RASGEF1B VPS37B ELOVL7 PPARG REL TNFSF9 HOMER1 MTMR9 EIF2AK3 MAPK6 YRDC OTUD4 CCL20 CRY1 RND3 BANP SDC4

Column: Table_1.xlsx-Cluster_7-Gene_ID
Caption: relevant pathways in Leishmania infection were evaluated, and the Th17 pathway was selected ( **Supplementary Table 1**)  Click here for additional data file
Genes (48): TNNT1 IFITM2 TPT1 KCNQ1 CPVL LAT2 MGST2 GATM LY86 CARD16 CD163L1 CRYL1 CLEC3B CALM3 GGTA1 LMO2 AOAH TSPAN4 SIGLEC1 TESC NPC2 ZNF704 LGMN ACRBP RNASET2 RNASE1 AIF1 MAPK12 CES4A ELMO1 TMSB4X NME4 LILRB5 SH3KBP1 CD4 CACNA2D3 SECTM1 C1QA IGFLR1 AIG1 CD74 MPEG1 CD14 AP1B1 ASGR2 TYROBP TSPAN15 PRCP

Column: Table_1.xlsx-Cluster_8-Gene_ID
Caption: relevant pathways in Leishmania infection were evaluated, and the Th17 pathway was selected ( **Supplementary Table 1**)  Click here for additional data file
Genes (39): MRPL38 MRPL10 CHCHD4 NSUN5 ZNF213 POLRMT CAPS TMEM121B GTF3C5 ESRRA LCMT2 MRPL2 CHRNB1 COLGALT1 PTGES2 ZNRD2 STUB1 RPUSD3 C11orf24 SHKBP1 BAK1 FBXL6 SLX4 SCFD2 CSTF2 FLAD1 PREP ERAL1 SCAMP3 SMUG1 MICB RNF220 LIMD2 NECAB3 CEP85 DGKQ UBALD1 POP7 CNPPD1

Column: Table_1.xlsx-Cluster_9-Gene_ID
Caption: relevant pathways in Leishmania infection were evaluated, and the Th17 pathway was selected ( **Supplementary Table 1**)  Click here for additional data file
Genes (32): RIT1 EMP3 TICAM1 ZMIZ1 MAFG CWC25 ATF4 STK10 SCAF4 UBR7 EZR ENTPD7 BRPF3 RNF2 PDE4DIP HGS INF2 BEND3 JMJD6 DHX34 BCL7B BAG3 SH3BP4 SH2B3 RBM12 TOP1 SAMD4B RPTOR EMD ARHGAP21 INPP5A GMEB2

Column: Table_1.xlsx-Cluster_10-Gene_ID
Caption: relevant pathways in Leishmania infection were evaluated, and the Th17 pathway was selected ( **Supplementary Table 1**)  Click here for additional data file
Genes (28): TMEM69 AIFM1 QNG1 PDSS2 TOMM22 RCC1L SAMM50 POC5 MTHFD1 DLAT GATB NIT2 DEPDC5 SNAPC5 MRPL35 MESD TIMCC SSR3 FBXO4 MRPS35 IKBIP MRPL58 ERCC8 NDUFA9 NDUFS1 KDM1B EIF2B3 TIMM21

Column: Table_1.xlsx-Cluster_11-Gene_ID
Caption: relevant pathways in Leishmania infection were evaluated, and the Th17 pathway was selected ( **Supplementary Table 1**)  Click here for additional data file
Genes (21): RPS6KL1 PRDM5 FAM13B TMSB15B ANKLE1 PAX6 LHFPL5 LDLRAD4 OR5AU1 CD19 OR2B11 GOLGA8J ABCG8 RUNX1T1 DGKA NPTXR ERP27 METTL15 NLGN3 RFX3 SCN2A

Column: Table_1.xlsx-Cluster_12-Gene_ID
Caption: relevant pathways in Leishmania infection were evaluated, and the Th17 pathway was selected ( **Supplementary Table 1**)  Click here for additional data file
Genes (23): DHCR7 SLC25A1 FASN MSMO1 LDLR MVK HMGCS1 SREBF2 TM7SF2 HSD17B7 SQLE FADS1 CYP51A1 ALDOC PCYT2 FDFT1 FADS2 MVD SC5D TMEM97 HMGCR STARD4 IDI1

Column: Table_1.xlsx-Cluster_14-Gene_ID
Caption: relevant pathways in Leishmania infection were evaluated, and the Th17 pathway was selected ( **Supplementary Table 1**)  Click here for additional data file
Genes (17): GPR160 ARHGAP27 SEMA4C GAPT CIMAP1B GIMAP1 ZNF185 OAZ3 ARHGAP4 KCNMB4 GIMAP1-GIMAP5 HLA-DOA FZD1 PECR CMTM3 VNN2 GSDMA

Column: Table_1.xlsx-Cluster_15-Gene_ID
Caption: relevant pathways in Leishmania infection were evaluated, and the Th17 pathway was selected ( **Supplementary Table 1**)  Click here for additional data file
Genes (18): MZF1 NLRP1 S100A1 MPV17L HSPBAP1 NOTCH2NLA KANSL1L ZCWPW1 CEP85L NBPF10 RASSF1 TRIM5 PAIP2B NPIPB7 RNPC3 NPIPB15 PAN2 TTC21A

Column: Table_1.xlsx-Cluster_16-Gene_ID
Caption: relevant pathways in Leishmania infection were evaluated, and the Th17 pathway was selected ( **Supplementary Table 1**)  Click here for additional data file
Genes (17): SOD2 KCNN4 LRP12 SLC41A2 TNIP1 TNFRSF4 TNFRSF18 SLAMF1 ACSL5 CD44 MPZL1 TIAM1 ATP8B2 SLCO4A1 EPOP NCS1 CD274

Column: Table_1.xlsx-Cluster_17-Gene_ID
Caption: relevant pathways in Leishmania infection were evaluated, and the Th17 pathway was selected ( **Supplementary Table 1**)  Click here for additional data file
Genes (18): ST8SIA4 CSF1R SLC38A7 ZC3H12D CLSTN1 PITHD1 GZF1 ARHGAP6 PREX1 MAFB SRSF7 QKI SAMHD1 SRGAP2 C5AR2 FPR3 CEBPD RASSF2

Column: Table_1.xlsx-Cluster_19-Gene_ID
Caption: relevant pathways in Leishmania infection were evaluated, and the Th17 pathway was selected ( **Supplementary Table 1**)  Click here for additional data file
Genes (16): RHPN1 CCDC200 EMB F2RL3 SRGAP2C ARHGAP27 ITGA4 LILRB5 AP2A2 CHST13 ITSN1 GABBR1 MEF2C ZNF503 TLR4 TPCN1

Column: Table_1.xlsx-Cluster_21-Gene_ID
Caption: relevant pathways in Leishmania infection were evaluated, and the Th17 pathway was selected ( **Supplementary Table 1**)  Click here for additional data file
Genes (15): SERPINB9 TUBB3 BIRC3 ITGAV HS3ST3B1 PDGFA LRG1 DSE TNFRSF9 RUBCNL JAK3 TNIP3 SBNO2 HIC1 MAP3K20

Column: Table_1.xlsx-Cluster_27-Gene_ID
Caption: relevant pathways in Leishmania infection were evaluated, and the Th17 pathway was selected ( **Supplementary Table 1**)  Click here for additional data file
Genes (13): RNF145 SMS GFOD1 CDK20 FNDC3A INSIG1 IL1R1 PITPNM3 CHST15 DOCK10 SHANK1 MAP3K8 SYT6

Column: Table_1.xlsx-Cluster_29-Gene_ID
Caption: relevant pathways in Leishmania infection were evaluated, and the Th17 pathway was selected ( **Supplementary Table 1**)  Click here for additional data file
Genes (11): CPNE9 TNNI2 FXYD6 GNG7 NUPR1 SIRPD PSRC1 ST8SIA6 DIRAS1 SCIMP DBP

Column: Table_1.xlsx-Cluster_35-Gene_ID
Caption: relevant pathways in Leishmania infection were evaluated, and the Th17 pathway was selected ( **Supplementary Table 1**)  Click here for additional data file
Genes (8): RNASE4 SULF2 CSF3R CARD14 E2F2 BMF TMEM71 ANG

Column: Table_1.xlsx-Cluster_37-Gene_ID
Caption: relevant pathways in Leishmania infection were evaluated, and the Th17 pathway was selected ( **Supplementary Table 1**)  Click here for additional data file
Genes (10): RFC4 PTCD2 MTAP MCM3 COX18 CCDC51 ABHD10 ARV1 ALKBH3 STN1

Column: Table_1.xlsx-Cluster_38-Gene_ID
Caption: relevant pathways in Leishmania infection were evaluated, and the Th17 pathway was selected ( **Supplementary Table 1**)  Click here for additional data file
Genes (10): TMEM53 ALDH3B1 ARMC10 NFS1 MTX1 ACOT2 UNG SAC3D1 SLC27A1 THEM6

Column: Table_1.xlsx-Cluster_40-Gene_ID
Caption: relevant pathways in Leishmania infection were evaluated, and the Th17 pathway was selected ( **Supplementary Table 1**)  Click here for additional data file
Genes (10): RAD51B CR1 STX2 ALDH1A1 FGD4 FUCA1 GPNMB SELENOP RARRES1 DNM3

Column: Table_1.xlsx-Cluster_41-Gene_ID
Caption: relevant pathways in Leishmania infection were evaluated, and the Th17 pathway was selected ( **Supplementary Table 1**)  Click here for additional data file
Genes (10): KAT14 EEF2KMT DTD2 LRRC8D IMP3 HDDC3 PET117 TEF INAFM2 MRPL34

Column: Table_1.xlsx-Cluster_62-Gene_ID
Caption: relevant pathways in Leishmania infection were evaluated, and the Th17 pathway was selected ( **Supplementary Table 1**)  Click here for additional data file
Genes (6): MAFF IL1RN RHOC DPYSL3 RHOF MATK

Column: Table_1.xlsx-Cluster_89-Gene_ID
Caption: relevant pathways in Leishmania infection were evaluated, and the Th17 pathway was selected ( **Supplementary Table 1**)  Click here for additional data file
Genes (5): BANK1 CD163L1 GAS6 F13A1 JPH4

Column: Table_1.xlsx-Cluster_97-Gene_ID
Caption: relevant pathways in Leishmania infection were evaluated, and the Th17 pathway was selected ( **Supplementary Table 1**)  Click here for additional data file
Genes (5): CAT LIPA GSDMB ANO5 TMEM255A

Column: Table_1.xlsx-Cluster_98-Gene_ID
Caption: relevant pathways in Leishmania infection were evaluated, and the Th17 pathway was selected ( **Supplementary Table 1**)  Click here for additional data file
Genes (5): RGL1 CMKLR1 LACC1 P2RY6 SLCO2B1
